Paper: PMC2676302
Source: Rummagene, which extracts columns of genes from supplementary tables. Genes are given as human symbols even where the study used another organism, and not in the table's order.

Column: 1471-2164-10-142.nxml--Gene_symbol
Caption: acid synthesis, esterification, desaturation, transcriptional regulation of adipogenesis and differentiation, and energy metabolism (Table **1**)  Description of genes analyzed in skeletal muscle tissueACACAACLYACSL1AGPAT1CD36DGAT1DGAT2FABP4FADS2FASNG6PDGPAMINSIG1INSRIRS1LPIN1LPIN2LPIN3MDH2PPARDPPARGPPARGC1APPARGC1BPRKAA1PRKAA2SCAPSCDSLC27A1SLC2A4SREBF1THRSP
Genes (31): PPARD, PRKAA1, FADS2, ACSL1, PRKAA2, SCAP, CD36, ACACA, SCD, MDH2, INSIG1, PPARGC1B, PPARG, PPARGC1A, FASN, DGAT1, G6PD, THRSP, AGPAT1, LPIN2, LPIN3, FABP4, DGAT2, SLC2A4, IRS1, SREBF1, GPAM, INSR, LPIN1, SLC27A1, ACLY

Column: 1471-2164-10-142-S2.xls-LoE_AxS_gene_by_gene-Unnamed_0; 1471-2164-10-142-S2.xls-LoE_Angus_gene_by_gene-Unnamed_0; 1471-2164-10-142-S2.xls-HiE_Angus_gene_by_gene-Unnamed_0; 1471-2164-10-142-S2.xls-HiE_AxS_gene_by_gene-Unnamed_0
Caption: significant correlation between FABP4 and PPARG regardless of steer type or diet (Additional File **2**)  Additional File 2The file contains Pearson correlations among all genes tested as well as blood metabolites (non-esterified fatty acids [NEFA], BUN, glucose, insulin) separated by steer type and diet combination (i.e., 4 separate sheets). Correlations were analyzed using PROC CORR of SAS (SAS Inst. Inc. Cary, NC, release 8.0)  Click here for file
Genes (32): G6PD, PPARGC1A, ACACA, THRSP, FABP4, SCD, INSR, PRKAA2, LPIN1, INSIG1, SLC2A4, PRKAA1, PPARG, SREBF1, CD36, PPARD, NUCB2, LPIN2, PPARGC1B, ACSL1, SLC27A1, GPAM, IRS1, MDH2, SCAP, LPIN3, FASN, AGPAT1, FADS2, ACLY, DGAT2, DGAT1
